Paper: PMC12077658
Source: Rummagene, which extracts columns of genes from supplementary tables. Genes are given as human symbols even where the study used another organism, and not in the table's order.

Column: NIHMS2076636-supplement-Target_mRNA_of_miRNA_improved_after_treatment.xlsx-2024_8_16_17_13_29-gene_name; NIHMS2076636-supplement-Target_mRNA_of_miRNA_improved_after_treatment.xlsx-2024_8_16_17_13_29-gene_id
Genes (101): TRIB1, RAB40B, ROCK2, TBX19, IL6R, COPS7A, G6PC3, CYP7A1, BCL2L2, SLC7A11, MIS18A, AP1S2, XPO6, CTDSP1, PCSK6, SOCS5, AKIRIN1, TXLNG, FOXP1, ADAM10, GRIA1, NFATC2IP, BCLAF1, RAB6B, RAB11FIP1, GRIA2, BCL2, RAB22A, M6PR, CCND1, RDH10, MECP2, STAT3, MEIS1, ETS1, SLC7A1, PIK3CG, ADAM17, TCF4, FOXC1, FAM117B, CD151, NUMBL, SMYD3, NTRK2, EZH2, ELK3, VIM, AKT3, ENTPD4, IQGAP2, ATP1A2, AACS, GRIA3, TGFBR2, CCN2, MAPK11, SERP1, EGLN3, ALDOA, FZD1, UBAP2, PRKRA, CDK4, FXN, BACE1, CCNG1, IGF1R, DUSP2, RHOG, GALNT10, NFATC1, ITGB1, CDK5R1, MTREX, NFKB1, STMN1, FOXJ3, PRDM1, EDEM1, CCND2, ANK2, IL11, EZR, PTBP1, CAMTA1, IQGAP1, SLC16A1, AP3M2, HNRNPA2B1, CDK6, SNAI2, CD276, BIRC2, NCAM1, ANXA11, ROCK1, GTF2A1, DSTYK, TPD52L2, CDH1
